Paper: PMC11546731
Gene lists read by software from the paper's tables and supplementary files (Rummagene). Names were converted to human gene symbols, whatever the organism studied; row order is not kept.

Column: ijms-25-11854.nxml-Table_1-Marker
Genes (7): CD14 CD44 ITGB1 MCAM PECAM1 PTPRC THY1
